Gene lists read by software from the paper's tables and supplementary files (Rummagene). Names were converted to human gene symbols, whatever the organism studied; row order is not kept.

Genes (7): RIGI, TLR7, TLR3, TLR8, STING1, TLR9, IFIH1
Column: fimmu-08-01897.nxml--Receptor
Caption: The innate immune system senses pathogen- and host-derived nucleic acids to maintain host homeostasis (**1**)  Nucleic-acid-sensing innate immune receptorsTLR3TLR7TLR8TLR9RIG-IMDA5cGASSTING

Paper: PMC5742578
